Paper: PMC4728064
Source: Rummagene, which extracts columns of genes from supplementary tables. Genes are given as human symbols even where the study used another organism, and not in the table's order.

Column: pone.0147372.s001.xlsx-S1_Table-S1_Table_Primers_used_for_Sanger_sequencing
Caption: Sequencer were confirmed by Sanger sequencing of amplified DNA using the primers listed in **S1 Table**  Primers used for Sanger sequencing.(XLSX)  Click here for additional data file
Genes (9): SMARCA4 PBRM1 SMARCAL1 SMARCC1 SMARCA1 PHF10 ATRX ARID2 ARID1A

Column: pone.0147372.s004.xlsx-S4_Table-Unnamed_1
Caption: cell lines had potential somatic mutations for ARID1A, ARID2, ATRX, PHF10, SMARCA1, and SMARCA4 (**S4 Table**)  Potential somatic mutations detected in the 9 ESCC cell lines.(XLSX)  Click here for additional data file
Genes (6): SMARCA4 SMARCA1 PHF10 ARID1A ARID2 ATRX
